Paper: PMC7378272
Gene lists read by software from the paper's tables and supplementary files (Rummagene). Names were converted to human gene symbols, whatever the organism studied; row order is not kept.

Column: main.nxml--Gene
Caption: Menkes disease is not included in the current Recommended Uniform Screening Panel (RUSP)1 (**Table 2**)  Current use of DNA-based testing in newborn screening algorithms for disorders on 2018 RUSP panelMCCC1MCCC2AUHABCD1ASLACAT1BTDSLC22A5ASS1MMAA, MMABMMACHC, MMADHCCYP21A2N = 13 SeeTable S2CFTRGALTGCDHCBSIVDHADHABCKDHA, BCKDHB, DBTACADMMUTHLCSPAHGAAPCCA, PCCBN = 16 SeeTable S2HADHA, HDHBFAHACADVLIDUAHBB, HBA1, HBA2N = 106 SeeTable S3SMN1, SMN2
Genes (22): ABCD1, ACADM, ACADVL, ACAT1, ASL, ASS1, AUH, BTD, CBS, CFTR, CYP21A2, FAH, GAA, GALT, GCDH, HADHA, HLCS, IDUA, IVD, MMUT, PAH, SLC22A5

Column: mmc3.docx-0-ALMS1
Caption: N = 106 See**Table S3**  Table S3106 genes associated with congenital hearing loss from the 544 Gene tNGS Panel
Genes (13): ATP6V1B1, BCS1L, BSND, BTD, CABP2, CACNA1D, CCDC50, CDH23, CEACAM16, CHD7, CIB2, CLDN14, CLPP

Column: mmc3.docx-0-CLRN1
Caption: N = 106 See**Table S3**  Table S3106 genes associated with congenital hearing loss from the 544 Gene tNGS Panel
Genes (13): COCH, COL11A1, COL11A2, COL2A1, CRYM, DIABLO, DIAPH1, DSPP, EDN3, EDNRB, GSDME, PJVK, WHRN

Column: mmc3.docx-0-ESRRB
Caption: N = 106 See**Table S3**  Table S3106 genes associated with congenital hearing loss from the 544 Gene tNGS Panel
Genes (13): ADGRV1, EYA1, EYA4, FGF3, FGFR3, FOXI1, GATA3, GIPC3, GJB2, GJB3, GJB6, GPSM2, GRHL2

Column: mmc3.docx-0-GRXCR1
Caption: N = 106 See**Table S3**  Table S3106 genes associated with congenital hearing loss from the 544 Gene tNGS Panel
Genes (13): HARS1, HGF, HSD17B4, IGF1, ILDR1, KCNE1, KCNJ10, KCNQ1, KCNQ4, LHFPL5, LHX3, LOXHD1, LRTOMT

Column: mmc3.docx-0-MARVELD2
Caption: N = 106 See**Table S3**  Table S3106 genes associated with congenital hearing loss from the 544 Gene tNGS Panel
Genes (10): MITF, MSRB3, MYH14, MYH9, MYO15A, MYO1A, MYO1C, MYO1F, MYO3A, MYO6

Column: mmc3.docx-0-MYO7A
Caption: N = 106 See**Table S3**  Table S3106 genes associated with congenital hearing loss from the 544 Gene tNGS Panel
Genes (13): OTOF, OTOG, OTOGL, PAX3, PCDH15, PDZD7, POU3F4, POU4F3, PRPS1, PTPRQ, RPS6KA3, SALL4, SERPINB6

Column: mmc3.docx-0-SIX1
Caption: N = 106 See**Table S3**  Table S3106 genes associated with congenital hearing loss from the 544 Gene tNGS Panel
Genes (13): SIX5, SLC17A8, SLC26A4, SLC26A5, SMPX, SNAI2, SOX10, SOX2, TECTA, TIMM8A, TJP2, TMC1, TMIE

Column: mmc3.docx-0-TMPRSS3
Caption: N = 106 See**Table S3**  Table S3106 genes associated with congenital hearing loss from the 544 Gene tNGS Panel
Genes (7): TPRN, TRIOBP, TSPEAR, USH1C, USH1G, USH2A, WFS1

Column: mmc4.docx-0-Gene
Caption: disease alone, or even Menkes disease plus first-tier tNGS for other treatable unscreened conditions (**Table S4**)  Table S4Genes from 544 Gene tNGS panel associated with actionable newborn disorders not currently screened by NBS
Genes (13): AASS, ALDOB, ARSB, ATP7A, ATP7B, CTNS, GALNS, GBA2, GLB1, GUSB, HGD, HMGCS2, SLC7A7

Column: mmc1.docx-0-AARS2
Caption: that present with a phenotype in the newborn period and are potentially medically actionable (**Table S1**)  Table S1Complete gene list included in tNGS panel (n = 544)
Genes (61): AASS, ABAT, ABCA12, ABCA3, ABCC2, ABCC8, ABCD4, ACAD8, ACAD9, ACADL, ACADM, ACADS, ACADSB, ACADVL, ACAT1, ACOX1, ACSF3, ADA, ADAMTS13, ADK, AGA, AGL, AGXT, AHCY, AKR1D1, AKT2, ALAS2, ALDH3A2, ALDH7A1, ALDOA, ALDOB, ALK, ALMS1, ALOX12B, ALOXE3, ALPL, AMT, ANK1, AP2S1, APOC2, ARG1, ARL6, ARSA, ARSB, ASIP, ASL, ASPA, ASPM, ASS1, ATP2B2, ATP6V1B1, ATP7A, ATP7B, ATP8B1, ATR, ATRX, AUH, BCKDHA, BCKDHB, BCS1L, BRAF

Column: mmc1.docx-0-BRCA2
Caption: that present with a phenotype in the newborn period and are potentially medically actionable (**Table S1**)  Table S1Complete gene list included in tNGS panel (n = 544)
Genes (61): BSND, BTD, CABP2, CACNA1C, CACNA1D, CASK, CASR, CBS, CCDC50, CCS, CD3D, CD3E, CDAN1, CDH23, CDK5RAP2, CDKL5, CEACAM16, CEP152, CEP290, CERS3, CFTR, CHD7, CHM, CIB2, CLDN14, CLPP, CLRN1, COA5, COCH, COL11A1, COL11A2, COL17A1, COL1A1, COL1A2, COL2A1, COL7A1, COMP, COMT, COX15, CPAP, CPS1, CPT1A, CPT2, CRTAP, CRYM, CSTB, CTNS, CTRC, CTSD, CYP11B1, CYP11B2, CYP17A1, CYP4F22, D2HGDH, DBT, DCLRE1C, DDC, DECR1, DEFB1, GSDME, SUGCT

Column: mmc1.docx-0-DFNB31
Caption: that present with a phenotype in the newborn period and are potentially medically actionable (**Table S1**)  Table S1Complete gene list included in tNGS panel (n = 544)
Genes (61): DHCR7, DIABLO, DIAPH1, DICER1, DLAT, DLD, DMPK, DNA2, DNAH11, DNAH5, DNAI1, DNAJC19, DSPP, DSTYK, DUOX2, DUOXA2, EDN3, EDNRB, EGR2, EIF2AK3, ELANE, EPB42, EPM2A, ESRRB, ETFA, ETFB, ETFDH, ETHE1, EVC, EVC2, EYA1, EYA4, F10, F11, F13A1, F2, F5, F8, F9, FAH, FANCA, FANCB, FANCC, FANCD2, FBN1, FBP1, FGA, FGB, FGF3, FGFR2, FGFR3, FGG, FKTN, FOXG1, FOXI1, FOXRED1, FRAS1, FUCA1, G6PD, GAA, PJVK

Column: mmc1.docx-0-GALC
Caption: that present with a phenotype in the newborn period and are potentially medically actionable (**Table S1**)  Table S1Complete gene list included in tNGS panel (n = 544)
Genes (60): ADGRV1, GALE, GALK1, GALNS, GALT, GAMT, GATA1, GATA3, GATM, GBE1, GCDH, GCH1, GCK, GIPC3, GJB2, GJB3, GJB6, GK, GLA, GLB1, GLDC, GLYCTK, GNA11, GNAS, GNE, GNMT, GNPTAB, GP1BA, GP9, GPC3, GPHN, GPSM2, GRHL2, GRXCR1, GSS, GUSB, GYS2, HADH, HADHA, HADHB, HARS1, HBB, HESX1, HEXA, HEXB, HGD, HGF, HIBCH, HLCS, HMGCL, HMGCS2, HNF1A, HNF1B, HNF4A, HPD, HPRT1, HRAS, HSD17B10, HSD17B4, HSD3B2

Column: mmc1.docx-0-IER3IP1
Caption: that present with a phenotype in the newborn period and are potentially medically actionable (**Table S1**)  Table S1Complete gene list included in tNGS panel (n = 544)
Genes (59): IGF1, IGF1R, IL2RA, IL2RG, IL7R, ILDR1, INS, INSR, ITGA2B, ITGA6, ITGB3, ITGB4, IVD, JAG1, JAK3, KCNE1, KCNJ10, KCNJ11, KCNQ1, KCNQ2, KCNQ3, KCNQ4, KDM6A, KLF1, KMT2D, KRAS, KRT5, LAMA2, LAMA3, LAMB3, LAMC2, LCK, LHFPL5, LHX3, LHX4, LIAS, LIG4, LIPA, LIPN, LMBRD1, LOXHD1, LRPPRC, LRTOMT, MAN2B1, MAP2K1, MARVELD2, MAT1A, MCCC1, MCCC2, MCM4, MCPH1, MECP2, MEF2C, MITF, MKKS, MLYCD, MMAA, MMAB, P3H1

Column: mmc1.docx-0-MMACHC
Caption: that present with a phenotype in the newborn period and are potentially medically actionable (**Table S1**)  Table S1Complete gene list included in tNGS panel (n = 544)
Genes (59): MMADHC, MMUT, MOCS1, MOCS2, MPC1, MPI, MPZ, MSRB3, MTHFR, MTR, MTRR, MVK, MYCN, MYH14, MYH9, MYO15A, MYO1A, MYO1C, MYO1F, MYO3A, MYO6, MYO7A, NAA10, NAGS, NDN, NDUFA11, NDUFA2, NDUFA9, NDUFAF5, NDUFS2, NDUFS4, NDUFV2, NEU1, NFU1, NHEJ1, NHLRC1, NIPAL4, NIPBL, NKX2-1, NKX2-5, NOTCH2, NPC1, NPC2, NR0B1, NRAS, NSD1, OAT, OGDH, OPA3, OPLAH, OPRM1, OTC, OTOF, OTOG, OTOGL, OXCT1, PAH, PAX2, PAX3

Column: mmc1.docx-0-PAX8
Caption: that present with a phenotype in the newborn period and are potentially medically actionable (**Table S1**)  Table S1Complete gene list included in tNGS panel (n = 544)
Genes (60): PC, PCBD1, PCCA, PCCB, PCDH15, PCK1, PCNT, PDHA1, PDHB, PDHX, PDP1, PDX1, PET100, PHGDH, PHOX2B, PKD2, PKHD1, PKLR, PLEC, PLOD1, PMM2, PMP22, PNP, PNPLA1, PNPO, PNPT1, POLG, POMC, POMT1, POMT2, POU1F1, POU3F4, POU4F3, PPM1K, PRKAG2, PRODH, PROP1, PROS1, PRPS1, PSAP, PSAT1, PSEN1, PSPH, PTF1A, PTPN11, PTPRC, PTPRQ, PTS, QDPR, RAB18, RAB3GAP1, RAB3GAP2, RAF1, RAG1, RAG2, RB1, RBBP8, RBM8A, RET, RPS19

Column: mmc1.docx-0-PDZD7
Caption: that present with a phenotype in the newborn period and are potentially medically actionable (**Table S1**)  Table S1Complete gene list included in tNGS panel (n = 544)
Genes (61): PEPD, RPS6KA3, SALL1, SALL4, SBDS, SCN1A, SDHAF1, SERAC1, SERPINA1, SERPINB6, SERPINC1, SERPING1, SFTPB, SFTPC, SFTPD, SHOC2, SIX1, SIX5, SLC16A1, SLC17A8, SLC22A5, SLC25A1, SLC25A13, SLC25A19, SLC25A20, SLC26A2, SLC26A4, SLC26A5, SLC2A1, SLC37A4, SLC46A1, SLC4A1, SLC52A1, SLC5A5, SLC6A1, SLC7A7, SLC9A6, SLCO1B1, SLCO1B3, SMPD1, SMPX, SNAI2, SNRPN, SOS1, SOX10, SOX2, SOX9, SPINK1, SPR, SPRED1, SPTA1, SPTAN1, SPTB, ST3GAL5, STAR, STIL, STXBP1, SUCLA2, SUCLG1, SUMF1, SUOX

Column: mmc1.docx-0-TAT
Caption: that present with a phenotype in the newborn period and are potentially medically actionable (**Table S1**)  Table S1Complete gene list included in tNGS panel (n = 544)
Genes (46): TBX19, TBX5, TCF4, TCN2, TECTA, TG, TGM1, THRA, TIMM8A, TJP2, TMC1, TMEM11, TMIE, TMPRSS3, TPO, TPRN, TRAP1, TRHR, TRIOBP, TRIP11, TRMU, TSC1, TSC2, TSHB, TSHR, TSPEAR, UBE3A, UCP2, UGT1A1, UMPS, UPB1, UQCC2, UQCC3, UQCRC2, UROS, USH1C, USH1G, USH2A, WAS, WDR62, WFS1, WNK1, WT1, YY1, ZAP70, ZEB2
